Paper: PMC2659797
Source: Rummagene, which extracts columns of genes from supplementary tables. Genes are given as human symbols even where the study used another organism, and not in the table's order.

Column: pone.0005067.s001.xls-Sheet1-Gene_Symbol
Caption: luciferase expression by 2.5 fold or higher over each plate mean (Fig. 1b and **Table S1**)  (0.09 MB XLS)  Click here for additional data file
Genes (236): GRM7 ZNF16 TRMT9B ACAD10 C6orf47 MEOX2 YLPM1 NMRAL1 ZSCAN9 IL12RB2 PCK1 ZFAND3 RIMS2 ZBTB33 KRIT1 SLC39A1 SENP1 ISG20 PLAGL1 CTCF ZNF184 HBA2 GPR161 TRERF1 PCDHGC3 LPP EGR2 UGT2B4 VDAC3 GGT1 DMRTA1 PNRC1 SRD5A1 CAPRIN2 ETS2 SRSF1 ZMYND8 QRSL1 SSTR2 ZC4H2 MOSPD1 APEX1 MAP2K4 TFCP2 RWDD1 THAP7 MAFB ERG PATZ1 EEF2 UNC50 GGA1 MDH1 RPL29 UBE2K ZNF653 RASSF2 ILK POLK PIK3CA MIS12 EVI2A BTG1 BAG4 SPDEF PIAS3 PCGF1 C1S PCMT1 MCF2 CREB1 PEX12 TAP2 PLSCR1 TMX2 NEUROD2 SLC39A6 BCL11A CRISP2 HOXD8 ST7L FOXA1 B4GALT5 CALM1 GOLGA2 C6orf62 REPIN1 RPSA SMARCD3 CCL5 SULF1 ZNF274 MAPRE2 ZNF135 CDK5RAP2 TNFSF15 NFYA SRRM4 AP1G2 ZNF384 ZNF614 NBEA UBE2H DBP NOP58 PTPN5 PLP2 TNFRSF25 ZFP64 LAIR1 BCAR3 RNF4 NRAS NMRK1 PISD CEP170 RIF1 NAB1 UXT NUDT2 SULT1A2 PRDX2 WFDC2 ZXDA AGO3 OPA1 ATM CYRIB NOL4 FLI1 BCL2L2 MRPL13 CNIH1 ZNF419 CREB3 RAB29 TP63 F2R CD2AP CCDC28A POU2F1 KDM2B RGPD8 TRIM45 EXOC6 TOPBP1 PRKRA MKLN1 FRS2 BRAP OSTF1 SLC25A40 MGST2 TIGD7 CNOT7 ABCE1 RNASE3 SORBS1 NLRC5 EPHX2 NSD2 JUNB PTPN2 ZNF134 RPE CRTC1 S100A11 SETBP1 WARS2 EPN3 SMARCD1 CENPK MFSD1 RNPS1 ZNF189 POU6F2 CBL STEAP3 ICE1 ZNF398 GATA3 TCP10L ITCH PRDX6 AGL RMI1 SEC24D RBBP9 APLP2 NFAT5 PPP2R3A GALT SP2 KHDRBS3 DENR ERI3 NBPF14 SFXN5 FAM156A PXK SLITRK2 CD96 KPNA2 PCSK1 LEF1 R3HDM4 AFF4 PSTPIP2 MRPL32 EXTL2 ZBTB44 ZIC2 E2F3 PAPOLG PHB1 LHX2 STAT6 RELCH MSL2 ERLIN1 GCC2 RAB30 ETV1 TAF9 PRDM10 ERO1B HOXA13 IRF6 TMEM8B LILRA4 TASOR2 BCOR FOLR2 TMEM242 XIAP MED21
